Gene lists read by software from the paper's tables and supplementary files (Rummagene). Names were converted to human gene symbols, whatever the organism studied; row order is not kept.

Genes (132): PNLIPRP1 SMC1B DAB2 TARP AMBP CCNJL SFTA2 MCU CACNG7 PKP1 FFAR1 SFN PLA2G2F SLC45A3 WT1 INS FOXL1 TRABD2A SFTPA1 FBXO17 KRT6A PPP2R2B BRI3BP RUBCNL KLHL14 KLK3 NKX2-1 LPCAT1 LAMP3 HOXB13 GALNT14 ADIRF BAALC ZFP92 CASR TRPS1 ASGR1 KLK4 LRRC4B HEPH PROC GPR35 RASIP1 VIL1 APOB CDX2 EFHD1 DLX6 STX18 CUZD1 BCAM GPM6B ROS1 UPK2 KRT14 TSHR KRT5 NOX1 GATA6 APOC2 PRAC2 NFATC2 KRT7 DAPK2 GJB5 DLX5 F2 LMX1B SLC28A1 SOX17 POU2F1 LCN12 PPARG CTSB STEAP2 CDH17 CNDP2 MUC15 TMEM140 SHCBP1L XBP1 ARHGAP24 GNL3L SNCG SERPINB3 KCNK15 CDX1 REEP2 ZBED2 ITIH1 ASGR2 CCDC198 HHEX SYT11 KLK2 SERPINA10 RHOV ASRGL1 BNC1 CTNND2 SFTPB NKX3-1 VTN ZBTB7A SLC35D4 CTRB2 CTRB1 ARHGAP23 HOXD4 TMPRSS2 NPC2 PRLR IRX5 UPK1A FEZ1 SLC3A1 ZNF503 SERPINB4 GATA3 ICAM1 PIAS1 CENPW ZFPM1 CHST4 APLP2 SLC22A2 GPA33 TBC1D9 GPR27 TFAP2A NAPSA XAGE1B
Column: Table_2.xlsx-genes_from_100_cvs-CV53

Genes (134): STEAP2 LAMP3 PROC KCNK15 SERPINB4 LRRC4B LCN12 VIL1 MUC15 SLC28A1 TSHR GJB5 ZBED2 MCU PNLIPRP1 ARHGEF33 PRLR SLC3A1 HHEX KLHL14 SOX17 PRAC2 KRT14 UPK2 PIAS1 KRT6A CTRB1 TMEM140 DLX6 PPP2R2B TFAP2A CASR DAB2 SFTPD SNCG SLC16A4 KLK3 SERPINB3 LPCAT1 SFTPB GPM6A TRPV6 GRHL3 GPM6B LMX1B GATA3 ASGR1 ZBTB7A FBXO17 CDX2 ASRGL1 FEZ1 FOXL1 KLK4 PRAME ARHGAP23 NAPSA CERS3 GALNT14 PLA2G2F CDC42EP1 SERPINA10 CACNG7 XBP1 ITIH1 NKX2-1 SMC1B ASGR2 SFTA2 BAALC ICAM1 CCDC198 TMPRSS2 IRX5 FFAR1 GPR27 CTSB ROS1 RASIP1 SLC35D4 REEP2 APLP2 PPARG SHCBP1L STX18 APOH SLC45A3 CDX1 KLK2 GPR35 BRI3BP NOX1 GATA6 GPA33 BCAM TRABD2A DLX5 ZNF503 CCNJL SFTPA1 AMBP NKX3-1 POU2F1 KRT5 INS ZFPM1 CTRB2 APOC2 TBC1D9 GNL3L KRT7 PSMC3IP ADIRF HOXB13 TRPS1 CNDP2 SYT11 DAPK2 PRSS3 SFN PKP1 HEPH GCG VTN WT1 EFHD1 SLC22A2 CDH17 HOXD4 F2 BNC1 ZFP92 NPC2 EPS8L3
Column: Table_2.xlsx-genes_from_100_cvs-CV54

Genes (135): GPR35 CTSB TSHR KRT6B SERPINB4 GNL3L KLK3 KLK2 PRLR QKI NKX2-1 FOXL1 CACNG7 KCNK15 HEPH SLC16A4 UPK2 F2 GJB5 PRAC2 SMC1B STX18 CDH17 NAPSA PROC HOXB13 PRSS3 GALNT14 STEAP2 ICAM1 NOX1 HHEX ZFPM1 TARP CASR BCAM SNCG PRAME TFAP2A KRT6A FFAR1 NPC2 LMX1B DAPK2 CELA2B ZFP92 ASGR2 HOXD4 BAALC ZNF503 NKX3-1 CCNJL EFHD1 NFATC2 ZBED2 TRPS1 SOX17 ITIH1 SLC22A2 REEP2 SERPINA10 GATA3 LCN12 SFTPA2 GPA33 SLC28A1 SLC35D4 SLC3A1 LRRC4B SFTPB POU2F1 ARHGAP23 IRX5 KRT5 RASIP1 UPK1A FEZ1 WT1 PNLIPRP1 CDX1 CDX2 SHCBP1L GATA6 KLK4 ADIRF SFN APOC2 ASRGL1 CNDP2 FBXO17 PLA2G2F GPM6B CCDC198 ZBTB7A XBP1 BRI3BP KRT14 VTN MUC15 DLX6 DLX5 TBC1D9 CENPW EPS8L3 APOH GPR27 TAF3 MCU CTRB2 LAMP3 AMBP SYT11 PSMC3IP INS KRT7 KLHL14 PPP2R2B TMEM140 LPCAT1 APLP2 ROS1 PPARG DAB2 SFTPA1 SLC45A3 BNC1 ASGR1 CTRB1 SERPINB3 SFTA2 PKP1 VIL1 GRHL3 TRABD2A TMPRSS2
Column: Table_2.xlsx-genes_from_100_cvs-CV55

Genes (134): SERPINA10 GNL3L ASGR2 KLK2 ICAM1 NPC2 APOB TARP SHCBP1L FEZ1 SERPINB4 CTNND2 LPCAT1 UPK2 APLP2 F2 PPP2R2B DAB2 KRT14 PNLIPRP1 NKX3-1 LCN12 ADIRF FFAR1 DLX6 BRI3BP ZFPM1 SFN SFTPB GALNT14 HEPH CDX2 STEAP2 HOXB13 SLC45A3 PROC SLC35D4 CTSB TSHR CENPW TFAP2A CNDP2 CASR SMC1B PRLR KLHL14 ROS1 NKX2-1 DAPK2 GPR27 SOX17 SLC22A2 VTN FOXL1 TAF3 ASRGL1 NOX1 TRPS1 CTRB1 ASGR1 ZNF503 TMPRSS2 SLC28A1 KLK4 CDC42EP1 FBXO17 PLA2G2F LRRC4B ZBED2 PPARG PKP1 CACNG7 MSX1 BNC1 HHEX SFTPA1 KRT6A KRT6B EFHD1 GATA6 HMGB3 CHST4 SYT11 GJB5 EPS8L3 MUC15 HOXD4 KLK3 POU2F1 DLX5 REEP2 GPM6B SFTA2 VIL1 CDX1 CCNJL ARHGAP24 QKI SERPINB3 GPA33 SLC3A1 KRT5 ZBTB7A AMBP CCDC198 GPR35 XBP1 KCNK15 KRT7 TMEM140 IRX5 LAMP3 SNCG TRABD2A LMX1B CDH17 WT1 TBC1D9 NAPSA ZFP92 ITIH1 CTRC UPK1A TRPV6 RASIP1 GRHL3 CTRB2 BCAM MCU APOC2 EPHX3 STX18 GATA3 INS
Column: Table_2.xlsx-genes_from_100_cvs-CV56

Genes (134): GALNT14 PROC HEPH STEAP2 STX18 GRHL3 SYT11 ZBED2 EFHD1 NAPSA PRAC2 ITIH1 CDH17 NOX1 PRLR ARHGAP23 NBPF15 DLX5 KRT7 SFTPA2 SNCG PLA2G2F GATA6 SMC1B QKI SFTPB ICAM1 AMBP PKD2 PIAS1 APOB VIL1 CDX1 TMEM140 GNL3L SHCBP1L CACNG7 HOXD4 TBX5 FOXL1 KRT6B PPP2R2B KLHL14 ROS1 FEZ1 HHEX REEP2 CDC42EP1 PRSS3 LRRC4B GPA33 POU2F1 CUZD1 SLC22A2 GPM6B CDX2 PNLIPRP1 KCNK15 KRT14 FFAR1 BAALC MCU FBXO17 BNC1 KRT5 ZBTB7A GATA3 VTN TFAP2A SLC35D4 RASIP1 CTSB SFN KRT6A XBP1 PSMC3IP NPC2 RDH11 SLC3A1 WT1 DLX6 LAMP3 SERPINA10 CTRB2 SERPINB4 SOX17 ADIRF ARHGEF33 ZFPM1 F2 ASRGL1 CCDC198 HOXB13 KLK3 BRI3BP APLP2 SERPINB3 KLK4 BCAM SFTA2 CASR ASGR2 ASGR1 CNDP2 ZNF503 INS ZFP92 TRPS1 TBC1D9 IRX5 SFTPA1 TRABD2A SLC28A1 DAPK2 LPCAT1 APOC2 CTRB1 KLK2 MUC15 LCN12 TMPRSS2 UPK2 EPS8L3 PKP1 SLC45A3 NKX2-1 PPARG GPR27 GJB5 TSHR NKX3-1 GPR35 DAB2 LMX1B
Column: Table_2.xlsx-genes_from_100_cvs-CV57

Genes (136): ARHGEF33 NKX3-1 SFTPA1 CTRB1 APOB BNC1 CDC42EP1 ASGR2 GATA3 KLK2 DAB2 PIAS1 CHST4 SLC3A1 NPC2 RBM38 KCNK15 SERPINB4 ZBED2 HEPH SOX17 PPARG SLC22A2 BRI3BP INS TBC1D9 KRT6B GJB5 KRT5 GPR35 LMX1B LCN12 REEP2 SHCBP1L NAPSA BTBD16 GRHL3 MSX1 FOXL1 HOXB13 TRPV6 UPK2 BCAM AMBP HHEX SLC28A1 CUZD1 CDX1 ASGR1 CACNG7 KLHL14 SFTPB LRRC4B LPCAT1 VIL1 ASRGL1 KRT7 ROS1 PKD2 CTSB FBXO17 LAMP3 SFTA2 QKI CNDP2 APOH GPM6B PROC SLC45A3 CCDC198 ARHGAP23 TRPS1 SMC1B PRAC2 SYT11 APOC2 CDX2 PRLR GATA6 XBP1 KRT14 ADIRF VTN ZNF503 RUBCNL MCU ZFP92 TFAP2A EPHX3 PPP2R2B SERPINA10 GPR27 CCNJL PNLIPRP1 NOX1 MUC15 TSHR TMEM140 DLX6 GNL3L WT1 DLX5 STX18 F2 ZBTB7A IRX5 ICAM1 CENPW CDH17 DAPK2 KLK4 FFAR1 PKP1 KLK3 TRABD2A KRT6A APLP2 GPA33 FSCN2 POU2F1 CASR GALNT14 SLC35D4 FEZ1 ZFPM1 SNCG RASIP1 PLA2G2F BAALC TMPRSS2 SFN CTRB2 EFHD1 SFTPA2 SERPINB3 STEAP2
Column: Table_2.xlsx-genes_from_100_cvs-CV58

Genes (134): LRRC4B TSHR CDKN2A ITIH1 KRT7 ZFPM1 TRPS1 SFTPB DLX6 GNL3L SLC35D4 NKX3-1 REEP2 SLC45A3 SFTPA1 GRHL3 DAB2 GJB5 POU2F1 NKX2-1 ARHGAP24 PROC PLA2G2F BNC1 MCU RUBCNL DLX5 ZNF503 F2 ASGR2 FEZ1 VTN BRI3BP PRAC2 DAPK2 CTRB2 KLK4 INS APOB BCAM TRABD2A KCNK15 XBP1 CTSB TMPRSS2 SLC3A1 PKP1 SLC28A1 ICAM1 AMBP GATA6 LAMP3 KLK2 CNDP2 ARHGEF33 ASGR1 ARHGAP23 CTRC EFHD1 ZBED2 VIL1 FOXL1 CDH17 SFN HHEX TRPV6 KRT6B GPR27 SERPINA10 CACNG7 TAF3 UPK2 ROS1 STX18 MSX1 LCN12 APLP2 HEPH PNLIPRP1 ZBTB7A NOX1 GPR35 LMX1B CTRB1 UPK1A TBC1D9 NPC2 GATA3 SHCBP1L MUC15 SERPINB3 SOX17 GPM6B PRLR SERPINB4 PPARG SFTPA2 HOXD4 KRT14 PPP2R2B SLC22A2 BAALC ADIRF CUZD1 CASR TFAP2A TBX5 LPCAT1 KRT5 STEAP2 KLHL14 IRX5 SMC1B HOXB13 FBXO17 SYT11 KRT6A ZFP92 TMEM140 CCDC198 SFTA2 NFATC2 GPM6A CDX2 ASRGL1 WT1 NAPSA APOC2 RASIP1 SNCG KLK3 GPA33 CDX1 GALNT14
Column: Table_2.xlsx-genes_from_100_cvs-CV59

Genes (134): GATA3 APLP2 SLC3A1 SOX17 GALNT14 NBPF15 HOXB13 ZNF503 CDX2 TRPS1 SNCG GPR35 TBC1D9 DAB2 PLA2G2F WT1 PROC KRT7 ASRGL1 EPS8L3 DLX6 LAMP3 ARHGEF33 GPA33 CDX1 VIL1 KCNK16 ZFPM1 ASGR1 TARP PRAC2 KRT14 NKX3-1 NKX2-1 ITIH1 CTRC KLK4 CENPW SFTA2 REEP2 ZFP92 SFTPB CDC42EP1 ICAM1 BRI3BP ZBTB7A EFHD1 STEAP2 SHCBP1L SERPINB3 INS DLX5 TMPRSS2 NAPSA NPC2 VTN SLC28A1 PKP1 KLK2 CCDC198 MUC15 SERPINA10 GJB5 POU2F1 FOXL1 SLC22A2 LMX1B AMBP GPR27 GATA6 TMEM140 CTSB HHEX XBP1 MCU HOXD4 PNLIPRP1 KRT5 TFAP2A TSHR KRT6A UPK2 SFTPA1 GPM6B SLC16A4 APOC2 KCNK15 PRLR BNC1 SMC1B SLC35D4 BCAM PPARG LPCAT1 DAPK2 ROS1 KLHL14 KRT6B SLC45A3 CTRB1 XAGE1B LCN12 ADIRF UPK1A ZBED2 F2 CDH17 KLK3 CTRB2 NOX1 ASGR2 TRABD2A HEPH PPP2R2B FEZ1 CNDP2 RASIP1 FBXO17 LRRC4B CACNG7 TAF3 BAALC ARHGAP23 CCNJL FFAR1 SYT11 GNL3L CTNND2 SFN STX18 APOB SERPINB4 CASR IRX5
Column: Table_2.xlsx-genes_from_100_cvs-CV60

Genes (132): SNCG STEAP2 MUC15 BAALC GJB5 SLC45A3 CNDP2 SLC22A2 ASRGL1 SERPINB3 GPR27 FFAR1 PPARG EFHD1 SPON1 FBXO17 TSHR AMBP WT1 NKX3-1 ADIRF SYT11 HOXB13 CDC42EP1 CACNG7 CDX1 GUCY2C KLHL14 ITIH1 SERPINA10 SLC28A1 ARHGAP23 TBC1D9 DAPK2 HHEX SFTPB CTRB1 MCU NPC2 POU2F1 SFTPD KLK3 LAMP3 LRRC4B DLX5 REEP2 GALNT14 UPK1A RASIP1 CDH17 PRAC2 SLC3A1 KRT6A DAB2 SOX17 PRLR XBP1 KRT5 KRT6B VTN PROC LMX1B SERPINB4 DLX6 PKP1 APOC2 GPR35 BRI3BP F2 ZFP92 KLK2 GATA6 CASR INS IRX5 HEPH TMEM140 ZBTB7A APOB TAF3 ZBED2 TRABD2A GATA3 CTRB2 GPM6B GPA33 NOX1 EPHX3 KRT14 PRSS3 CENPW FEZ1 TRPV6 SHCBP1L ZNF552 SLC35D4 SFTA2 NKX2-1 TRPS1 SFTPA2 SMC1B VIL1 NAPSA STX18 ASGR2 TMPRSS2 LCN12 KLK4 GPM6A SFTPA1 APLP2 BNC1 BCAM SLC16A4 CTSB GNL3L KRT7 ASGR1 PLA2G2F CDX2 CCDC198 LPCAT1 UPK2 ZFPM1 SFN CUZD1 ICAM1 ROS1 KCNK15 ZNF503 FOXL1 PPP2R2B
Column: Table_2.xlsx-genes_from_100_cvs-CV61

Genes (133): RASIP1 REEP2 CTRB1 F2 CTRC GJB5 SLC28A1 SERPINB4 ASGR1 CDH17 EFHD1 ITIH1 CCDC198 TRPS1 DAPK2 CACNG7 FEZ1 SFTA2 LPCAT1 PRLR CHST4 BNC1 SYT11 BRI3BP SFTPB ADIRF PLA2G2F WT1 GPM6A ICAM1 SFN FBXO17 SLC22A2 KLK2 NKX2-1 TRABD2A SLC35D4 KRT14 CDX2 LCN12 LAMP3 GATA3 PPARG TMPRSS2 INS ARHGEF33 PROC NPC2 LMX1B RUBCNL NFATC2 UPK1A ASRGL1 HOXD4 DAB2 GPR35 CDC42EP1 MUC15 PPP2R2B FOXL1 KLK3 STEAP2 SFTPA1 SLC37A4 AMBP HEPH APLP2 TBC1D9 CCNJL MCU KLHL14 CTSB CTRB2 ROS1 UPK2 STX18 PNLIPRP1 SOX17 VIL1 KCNK15 VTN PRAC2 TRPV6 SHCBP1L NKX3-1 CENPW MSX1 GALNT14 KRT5 TFAP2A GNL3L HOXB13 GPM6B SERPINA10 LRRC4B BTBD16 ASGR2 BCAM DLX6 GPR27 SMC1B KLK4 CNDP2 SNCG GPA33 SERPINB3 GCG XAGE1B KRT6A SLC45A3 DLX5 APOC2 TMEM140 BAALC ZBED2 ZBTB7A NOX1 CDX1 ZFPM1 ZFP92 SLC3A1 GRHL3 CASR XBP1 TSHR HHEX POU2F1 GATA6 APOH PKP1 NAPSA IRX5 ZNF503
Column: Table_2.xlsx-genes_from_100_cvs-CV62

Genes (135): KRT5 CDH17 SLC35D4 CTRB1 CNDP2 MUC15 KLK2 ZFPM1 ADIRF ZFP92 NFATC2 KRT7 AMBP PSMC3IP PNLIPRP1 KLK4 TRABD2A PRLR TFAP2A GPR35 GPR27 CTNND2 REEP2 KLK3 CTSB DLX5 NOX1 TMEM140 APOC2 ZBTB7A ZBED2 INS CCDC198 FEZ1 SERPINA10 ASGR1 CERS3 SNCG KLHL14 CDX2 TBC1D9 LAMP3 TSHR TARP VIL1 DLX6 ZNF503 SOX17 KCNK15 HOXB13 CCNJL WT1 STX18 SERPINB4 IRX5 GPA33 GNL3L APOB SFTA2 HMGB3 NKX2-1 NBPF15 SLC37A4 KRT6A PRSS3 SLC45A3 BAALC SYT11 PPP2R2B RNF43 FOXL1 ASRGL1 STEAP2 HEPH PRAC2 RASIP1 LCN12 GJB5 FFAR1 GRHL3 XBP1 SHCBP1L BNC1 EFHD1 CASR SMC1B PPARG POU2F1 BCAM ROS1 SERPINB3 SFN BRI3BP HOXD4 ITIH1 GATA3 UPK1A GALNT14 ARHGEF33 SLC28A1 CDX1 TRPS1 F2 DAB2 CTRB2 RAI14 KRT14 NKX3-1 ARHGAP23 PLA2G2F DAPK2 GATA6 FBXO17 HHEX TMPRSS2 VTN GPM6B LMX1B LPCAT1 LRRC4B CHST4 SFTPB MCU UPK2 NAPSA PKP1 CDC42EP1 ICAM1 SLC22A2 SLC3A1 APLP2 CACNG7 ASGR2 NPC2 PROC
Column: Table_2.xlsx-genes_from_100_cvs-CV63

Genes (134): FEZ1 CDH17 KRT6A TMPRSS2 TFAP2A PSMC3IP CNDP2 PKP1 APOB GALNT14 SLC22A2 ADIRF BRI3BP CTRB2 CYSTM1 CCDC198 HOXD4 ASRGL1 STX18 PROC KRT7 CELA2B LAMP3 DAPK2 UPK2 VIL1 RUBCNL ICAM1 KLHL14 DLX5 PLA2G2F SLC28A1 FSCN2 PPP2R2B ROS1 CTRB1 FFAR1 CTSB SFTPA1 KRT5 LRRC4B SERPINB4 REEP2 MCU SFTA2 PRLR CASR TMEM140 POU2F1 PPARG ZNF503 KLK4 GRHL3 SYT11 MUC15 FOXL1 GATA6 KLK2 IRX5 HEPH CDX1 SMC1B KRT14 GPA33 XBP1 LCN12 ZBED2 GJB5 GPM6B PRAC2 SLC3A1 ZFPM1 DLX6 XAGE1B ITIH1 HOXB13 CTRC KLK3 STEAP2 APOC2 AMBP NOX1 INS BCAM ASGR2 TBC1D9 SFTPB HHEX NAPSA TSHR SHCBP1L NBPF15 CTNND2 CCNJL CACNG7 TRPS1 TRABD2A SOX17 QKI F2 KRT6B GPR35 SLC45A3 CENPW GNL3L DAB2 BNC1 ASGR1 WT1 RASIP1 SNCG FBXO17 RDH11 LMX1B ARHGAP23 GATA3 KCNK15 ZBTB7A SLC35D4 CDX2 GPR27 NKX3-1 PKD2 EFHD1 APLP2 SFN NPC2 ZFP92 SERPINA10 SERPINB3 VTN PNLIPRP1 TAF3 LPCAT1
Column: Table_2.xlsx-genes_from_100_cvs-CV64

Genes (135): REEP2 APOH GNL3L CTRB1 ROS1 SLC3A1 BRI3BP NFATC2 NKX2-1 GPR27 ASGR2 GALNT14 ITIH1 CTSB SYT11 ARHGAP23 SNCG FEZ1 GJB5 KRT6A FBXO17 KCNK16 EFHD1 EPS8L3 ADIRF XBP1 ZFP92 TFAP2A MUC15 DLX6 HOXB13 TSHR AMBP KRT14 PPP2R2B SLC35D4 TRPS1 ZBTB7A CUZD1 LCN12 APOC2 NOX1 KLK2 CTRB2 GPR35 CHST4 KCNK15 GATA3 LPCAT1 SOX17 IRX5 CCDC198 SFN F2 KRT5 HEPH SLC45A3 PNLIPRP1 PRAC2 CDC42EP1 STEAP2 NKX3-1 GPM6B KRT7 CDX2 SFTPA2 PSMC3IP SERPINB4 CDX1 QKI GPM6A NAPSA TMPRSS2 SLC22A2 APLP2 CNDP2 PLA2G2F TRABD2A SERPINA10 GATA6 WT1 RDH11 ASGR1 RASIP1 CENPW ZBED2 GRHL3 STX18 CASR SFTA2 BCAM ZNF503 HHEX PPARG INS DAB2 PIAS1 BNC1 LMX1B SERPINB3 SFTPA1 PRAME LAMP3 FOXL1 UPK2 SLC28A1 TMEM140 PKP1 VIL1 SMC1B TBC1D9 CACNG7 DAPK2 PKD2 GPA33 CCNJL CDH17 UPK1A KLK4 ASRGL1 ICAM1 HOXD4 DLX5 LRRC4B ZFPM1 POU2F1 PRLR VTN NPC2 SHCBP1L KLHL14 KLK3 PROC SFTPB KRT6B
Column: Table_2.xlsx-genes_from_100_cvs-CV65

Genes (134): STEAP2 TFAP2A TSHR VIL1 PRSS3 GPM6B BRI3BP FEZ1 HOXD4 BCAM CPA2 GATA6 PPARG GJB5 ASRGL1 HHEX CTRB2 GRHL3 CACNG7 SERPINB3 LRRC4B GNL3L KCNK15 LMX1B ARHGEF33 AMBP POU2F1 CDX1 VTN BNC1 UPK1A PLA2G2F CCDC198 SLC22A2 CTSB APOC2 EFHD1 ASGR1 TBC1D9 SFN SFTPA1 KRT7 REEP2 SFTPA2 FFAR1 SMC1B SFTPB BAALC XBP1 GATA3 SERPINB4 RASIP1 KRT6A FBXO17 TRPV6 ZBED2 KLK2 CDX2 PKP1 LCN12 NKX2-1 ROS1 CCNJL SLC35D4 GPA33 TMPRSS2 SFTA2 CTNND2 DLX6 MCU FOXL1 TAF3 F2 HOXB13 CTRB1 ARHGAP24 MUC15 RHOV ZFP92 UPK2 PPP2R2B KLHL14 TRABD2A KRT14 STX18 PRLR ZBTB7A CNDP2 DLX5 KRT5 SLC28A1 GALNT14 NAPSA SYT11 SLC3A1 ZNF503 LAMP3 DAB2 SHCBP1L WT1 ASGR2 ITIH1 INS KLK4 LPCAT1 NPC2 CDH17 KLK3 GPR35 KRT6B CDC42EP1 ZFPM1 TARP TRPS1 CASR SOX17 SLC45A3 DAPK2 NOX1 PROC IRX5 TMEM140 SNCG ICAM1 HEPH PRAME EPS8L3 NKX3-1 APLP2 SERPINA10 PNLIPRP1 GPR27 APOB ADIRF
Column: Table_2.xlsx-genes_from_100_cvs-CV66

Genes (134): TBC1D9 KLK4 DAB2 KRT14 CTRB2 ZFPM1 PPARG ARHGAP23 TMEM140 NAPSA SFN PROC GJB5 LRRC4B TARP KLHL14 PRLR BCAM BAALC UPK2 ZNF503 SNCG BNC1 NOX1 CACNG7 ASGR1 TRABD2A ZBED2 HHEX PRSS3 GATA6 GPA33 ITIH1 XBP1 HEPH CDH17 SERPINB4 SFTPA1 SOX17 SERPINA10 DLX5 ROS1 FEZ1 KRT5 STX18 SYT11 KCNK15 BRI3BP PNLIPRP1 LAMP3 SLC3A1 CUZD1 SHCBP1L REEP2 CTSB ZFP92 SFTPB TBX5 CTNND2 GPM6B SFTA2 F2 DLX6 HOXD4 NKX2-1 TFAP2A APOB VTN ADIRF TRPS1 CCNJL KLK2 GPR35 NBPF15 TSHR PIAS1 NFATC2 CDX2 APOC2 ASGR2 SLC45A3 NPC2 TMPRSS2 APLP2 KRT6B SLC22A2 SERPINB3 VIL1 PPP2R2B SLC28A1 INS GATA3 CNDP2 CTRC LPCAT1 SLC16A4 DAPK2 IRX5 ZBTB7A HOXB13 NKX3-1 SLC35D4 MUC15 ARHGEF33 MCU ASRGL1 KLK3 KRT6A UPK1A LCN12 KRT7 SMC1B CCDC198 PSMC3IP ICAM1 CTRB1 PKP1 EFHD1 WT1 EPS8L3 GALNT14 AMBP PRAC2 CDX1 GNL3L RASIP1 POU2F1 FOXL1 FBXO17 PLA2G2F LMX1B STEAP2 CASR GPR27
Column: Table_2.xlsx-genes_from_100_cvs-CV67

Genes (136): GATA6 DLX6 TRPV6 FFAR1 TBC1D9 KRT14 HOXB13 DAPK2 SLC35D4 ICAM1 KRT5 GPR35 SERPINB4 KRT6B LRRC4B CTSB CNDP2 TFAP2A LCN12 STEAP2 CCDC198 ROS1 CDX2 SFTPB CASR KCNK15 FOXL1 SLC3A1 GJB5 SFTA2 ARHGAP23 MUC15 POU2F1 ZBTB7A PIAS1 RASIP1 HOXD4 PPP2R2B SFTPA1 GPM6B NKX2-1 SYT11 SLC45A3 KRT6A REEP2 AMBP KLK2 RAI14 CDC42EP1 EPHX3 SLC28A1 LGALS4 NOX1 PLA2G2F DAB2 UPK1A TMEM140 SERPINA10 TBX5 GATA3 KRT7 SHCBP1L PRLR TSHR ASRGL1 ZNF503 SMC1B XBP1 CDH17 TMPRSS2 INS APOC2 VTN CTNND2 ASGR1 NKX3-1 MCU IRX5 TRABD2A SERPINB3 UPK2 BAALC ZFPM1 KLHL14 NPC2 GRHL3 CUZD1 LMX1B ASGR2 BCAM ZBED2 VIL1 STX18 TRPS1 SOX17 WT1 PROC MSX1 BRI3BP PKP1 GALNT14 BNC1 ADIRF PSMC3IP NAPSA HEPH APOB CENPW APLP2 CDX1 EFHD1 ZFP92 GPA33 PRAC2 DLX5 CTRC HHEX SFN ITIH1 PNLIPRP1 FBXO17 GNL3L CTRB1 PKD2 GPR27 F2 FEZ1 SNCG KLK3 CTRB2 PPARG CACNG7 KLK4 LPCAT1 SLC22A2 LAMP3
Column: Table_2.xlsx-genes_from_100_cvs-CV68

Genes (133): TMEM140 SFTPA1 AMBP GATA6 NKX2-1 ICAM1 GRHL3 GJB5 CASR APOC2 SLC28A1 CNDP2 SERPINB3 LMX1B CDH17 SMC1B CTRB1 ASRGL1 TSHR ITIH1 F2 SFN PPP2R2B ZBED2 CCDC198 GATA3 TRABD2A STEAP2 NPC2 VIL1 KLK2 TAF3 GNL3L MCU KLK4 NAPSA UPK1A CENPW NKX3-1 DLX6 SOX17 KRT5 SLC22A2 PROC BCAM FFAR1 HEPH CCNJL ROS1 KRT6A EPS8L3 IRX5 PKP1 SLC45A3 SFTA2 SERPINA10 GPR35 KRT14 SFTPB BRI3BP SERPINB4 KLHL14 SLC3A1 CTSB DLX5 FOXL1 CTRB2 KRT7 INS SLC35D4 TFAP2A BNC1 MUC15 PLA2G2F UPK2 ZBTB7A ZNF503 LPCAT1 CDX2 NOX1 CYSTM1 FEZ1 ASGR1 PNLIPRP1 TBC1D9 VTN DAB2 REEP2 CTNND2 TMPRSS2 LCN12 ASGR2 CDX1 CTRC PRLR HOXD4 FBXO17 DAPK2 CELA2B KRT6B RASIP1 ZFPM1 ZFP92 GALNT14 SYT11 TARP PRAC2 TRPS1 ADIRF SNCG QKI GPA33 ARHGEF33 LAMP3 KCNK15 KLK3 XBP1 GPM6B SFTPA2 APOB SHCBP1L APLP2 WT1 EFHD1 GPR27 CACNG7 STX18 HOXB13 POU2F1 PKD2 PPARG LRRC4B HHEX
Column: Table_2.xlsx-genes_from_100_cvs-CV69

Genes (134): SMC1B SERPINB4 ASRGL1 LAMP3 BCAM PKP1 CDX2 POU2F1 APLP2 HOXD4 KCNK15 SERPINA10 SFTPA1 PROC SYT11 PRAC2 DLX5 HOXB13 DAPK2 TRPS1 BRI3BP FFAR1 ZFPM1 ZBTB7A NPC2 GALNT14 CCNJL LPCAT1 AMBP TRABD2A ASGR2 SHCBP1L CUZD1 INS MUC15 BNC1 VTN UPK1A SLC35D4 TSHR ZBED2 SLC28A1 GPA33 MCU ROS1 ZFP92 EPS8L3 EFHD1 NKX2-1 ASGR1 GPR35 CTNND2 HEPH KRT5 ADIRF NKX3-1 SOX17 ARHGAP24 XBP1 TMPRSS2 TMEM140 SLC45A3 LMX1B NOX1 CDH17 NAPSA CTRB1 HHEX ICAM1 SFTPB GPR27 SFTA2 SERPINB3 KRT6A PRSS3 KLK2 CCDC198 PRLR CASR PLA2G2F CTRB2 PNLIPRP1 NBPF15 GATA3 GPM6B TBC1D9 PIAS1 WT1 CDX1 KLHL14 F2 IRX5 GRHL3 GATA6 FBXO17 SFTPA2 STEAP2 FOXL1 FEZ1 KLK3 PSMC3IP RASIP1 LRRC4B LCN12 SFN ZNF552 STX18 SLC22A2 SNCG TAF3 GJB5 TARP APOB KLK4 CACNG7 KRT14 CTSB KRT6B UPK2 ZNF503 CNDP2 DLX6 APOC2 GNL3L SLC3A1 BAALC PPP2R2B CENPW ITIH1 VIL1 KRT7 PPARG REEP2 DAB2
Column: Table_2.xlsx-genes_from_100_cvs-CV70

Genes (136): GRHL3 SLC16A4 LRRC4B LMX1B HOXD4 MCU KLHL14 CTSB NAPSA BNC1 DAPK2 WT1 SFN GPM6B VTN KLK4 INS SLC35D4 PIAS1 PKP1 SFTPA1 CTRB1 SERPINB4 SMC1B APLP2 KRT14 ASGR1 NPC2 GCG CTRB2 PLA2G2F EFHD1 POU2F1 TRPS1 SLC28A1 MUC15 NFATC2 CCDC198 XBP1 KCNK15 ZNF503 EPS8L3 NOX1 CHST4 TFAP2A SLC3A1 CNDP2 ASGR2 SLC22A2 STX18 QKI PRSS3 NKX2-1 CASR UPK2 IRX5 LCN12 CDH17 KRT5 ADIRF PSMC3IP LPCAT1 DLX5 GATA3 HEPH PRLR GATA6 SERPINB3 ZFPM1 GPR35 GPR27 GALNT14 SFTPB TBC1D9 PROC CDX1 CACNG7 PPARG CERS3 PRAC2 HHEX FEZ1 BRI3BP BCAM SFTA2 TMPRSS2 TSHR SERPINA10 DLX6 F2 PPP2R2B ZBED2 CENPW ICAM1 APOC2 KRT7 CTNND2 AMBP KLK2 XAGE1B SYT11 SNCG APOB TRABD2A RASIP1 SOX17 ITIH1 PRAC1 FBXO17 DAB2 STEAP2 VIL1 KRT6A REEP2 HOXB13 PNLIPRP1 FOXL1 UPK1A ZFP92 NBPF15 ARHGAP23 KLK3 SHCBP1L SLC45A3 GJB5 EPHX3 GNL3L GPA33 ZBTB7A ASRGL1 ROS1 NKX3-1 CDX2 LAMP3 CCNJL TMEM140
Column: Table_2.xlsx-genes_from_100_cvs-CV71

Genes (134): SMC1B SFTA2 MUC15 NOX1 PRLR GRHL3 KRT6B GJB5 DAPK2 APOB PIAS1 BRI3BP SFTPB CNDP2 APLP2 EPS8L3 APOC2 NBPF15 HOXD4 DLX6 TAF3 ZFPM1 RASIP1 ASGR1 TRPS1 DAB2 LPCAT1 CCDC198 SOX17 TSHR FOXL1 TFAP2A FFAR1 TBC1D9 TRABD2A HEPH UPK1A NKX2-1 NKX3-1 TMPRSS2 FBXO17 INS ROS1 F2 ICAM1 PRAC2 ASGR2 CTSB LAMP3 HOXB13 GPA33 SERPINA10 LCN12 NFATC2 XBP1 PKP1 POU2F1 STEAP2 KLK3 RBM38 PPP2R2B GATA3 CTRB2 GPR35 CENPW GPR27 FEZ1 KRT5 SFN ASRGL1 ITIH1 SLC22A2 ZFP92 SYT11 VIL1 GPM6B LRRC4B KRT14 PPARG GNL3L CDH17 TARP ADIRF CDX1 KRT6A KLK2 KCNK15 TMEM140 PNLIPRP1 STX18 PLA2G2F ARHGEF33 PROC SLC35D4 PRSS3 SLC28A1 AMBP ZBED2 NAPSA SERPINB3 KLK4 ARHGAP23 SNCG REEP2 UPK2 SLC37A4 CDX2 KLHL14 CACNG7 CTNND2 GATA6 WT1 SFTPA1 GPM6A BNC1 LMX1B EFHD1 CUZD1 CCNJL CTRB1 NPC2 ZNF503 HHEX VTN SHCBP1L ZBTB7A SLC3A1 SLC45A3 IRX5 SERPINB4 GALNT14 SFTPA2 CASR DLX5
Column: Table_2.xlsx-genes_from_100_cvs-CV72

Genes (133): KCNK16 STX18 GPR35 ADIRF GRHL3 SLC35D4 CDX1 HMGB3 CACNG7 DLX6 PNLIPRP1 SLC28A1 NAPSA KLHL14 CCDC198 ARHGAP23 DLX5 LPCAT1 XBP1 NOX1 HOXB13 CDC42EP1 LRRC4B TSHR ZFP92 PSMC3IP GALNT14 SERPINA10 TBC1D9 SERPINB4 PIAS1 SERPINB3 TMPRSS2 PRAC2 TRABD2A BRI3BP PLA2G2F ITIH1 ASGR2 DAB2 GPA33 DAPK2 BCAM CTRB2 FBXO17 SFTPB VTN STEAP2 ZNF503 KRT5 KRT6B SHCBP1L HOXD4 POU2F1 CTRB1 PKD2 PPP2R2B FEZ1 CTSB CNDP2 WT1 PRLR GJB5 ZBTB7A LAMP3 ZBED2 NPC2 QKI CASR FOXL1 NKX3-1 ICAM1 SLC3A1 TRPS1 SFTPA1 RASIP1 SMC1B CPA2 F2 REEP2 SFN SNCG KRT6A CDH17 PROC ASGR1 EFHD1 GATA6 SYT11 PLA2G1B SFTA2 MUC15 APOB SFTPD HEPH GNL3L INS GPR27 KLK4 PRAME MCU VIL1 NKX2-1 LMX1B IRX5 APLP2 UPK2 BNC1 APOC2 SOX17 GPM6B TFAP2A TRPV6 KRT14 CTNND2 CDX2 EPS8L3 PPARG SLC22A2 KLK3 KCNK15 CDKN2A GATA3 PKP1 TMEM140 AMBP SLC45A3 LCN12 ROS1 ASRGL1 HHEX KLK2 ZFPM1
Column: Table_2.xlsx-genes_from_100_cvs-CV73

Genes (131): GPM6B SMC1B TAF3 DAPK2 NFATC2 TRABD2A CDC42EP1 BAALC PNLIPRP1 LMX1B KRT14 SERPINB3 PKP1 PRLR HHEX FBXO17 ZFPM1 WT1 TMEM140 NAPSA SFTPA2 SFTPB DLX6 UPK1A MUC15 SNCG PLA2G2F ASRGL1 GPA33 ICAM1 TBC1D9 DAB2 PROC GALNT14 XBP1 TFAP2A ZBTB7A HOXD4 ASGR2 GJB5 GPR27 SHCBP1L ZFP92 KRT6A LRRC4B GATA3 INS CNDP2 LCN12 CDX1 KLHL14 HEPH KCNK15 SERPINB4 KRT5 SLC16A4 CTSB TRPS1 KLK3 CDH17 REEP2 SLC35D4 CASR RASIP1 GPR35 PRAC2 SFN GATA6 CCNJL ROS1 SLC22A2 F2 SERPINA10 CDX2 TSHR SFTA2 UPK2 STEAP2 PPP2R2B EPS8L3 BNC1 ADIRF QKI KLK4 BRI3BP NPC2 FFAR1 CTRB1 SLC3A1 CENPW POU2F1 HOXB13 TMPRSS2 DLX5 PPARG SYT11 ZNF503 NKX2-1 VTN SLC45A3 IRX5 CCDC198 KLK2 PSMC3IP APLP2 EFHD1 AMBP FEZ1 ITIH1 LPCAT1 STX18 SLC28A1 VIL1 ZBED2 BCAM FOXL1 TRPV6 APOC2 GNL3L CUZD1 SOX17 NKX3-1 GRHL3 LAMP3 CTRB2 SFTPA1 CACNG7 APOB ASGR1 KRT7 NOX1
Column: Table_2.xlsx-genes_from_100_cvs-CV74

Genes (133): HOXB13 SERPINB4 KCNK15 CHST4 PLA2G2F CDX2 LPCAT1 SFTA2 NKX3-1 CTNND2 ROS1 PRLR AMBP LRRC4B KLK2 TRABD2A SLC35D4 PKP1 HHEX TARP XAGE1B FBXO17 SFTPB KLHL14 APOB ZBED2 ZNF503 CACNG7 NOX1 GPR27 LMX1B HOXD4 SERPINA10 KLK4 SFN IRX5 SYT11 APOC2 SLC3A1 BAALC KRT7 ICAM1 ZFP92 TMEM140 INS KRT6A DLX5 KLK3 ARHGEF33 CNDP2 VTN PROC CCDC198 GJB5 PRAC2 HEPH ZFPM1 TSHR KRT6B ASGR1 LCN12 TFAP2A RASIP1 PPARG ADIRF FOXL1 SNCG RAI14 GPA33 STX18 SOX17 CCNJL SLC45A3 TBC1D9 UPK1A GATA6 GNL3L NKX2-1 PPP2R2B POU2F1 GPM6B SMC1B MUC15 SLC28A1 ASGR2 XBP1 PIAS1 KRT14 SLC22A2 MCU BCAM PKD2 SERPINB3 ASRGL1 CDC42EP1 FEZ1 NAPSA STEAP2 DAPK2 GRHL3 TRPS1 DAB2 ITIH1 EPS8L3 F2 PNLIPRP1 GATA3 UPK2 ZBTB7A FFAR1 NPC2 SHCBP1L VIL1 CTRB2 TMPRSS2 WT1 EFHD1 CENPW BRI3BP SFRP5 CDH17 CTRB1 GALNT14 BNC1 GPR35 APLP2 LAMP3 REEP2 KRT5 CTSB CASR CDX1 DLX6
Column: Table_2.xlsx-genes_from_100_cvs-CV75

Genes (134): PSMC3IP HEPH STX18 LRRC4B UPK2 FOXL1 HOXD4 GATA3 CTRC SLC28A1 CDX2 ZNF503 WT1 KRT5 GATA6 PPARG KLK4 FEZ1 RASIP1 KRT6B SFTPA1 KRT14 ZFPM1 BNC1 CCDC198 CCNJL MSX1 CDH17 SMC1B PLA2G2F INS SLC45A3 LAMP3 LPCAT1 CDX1 KRT7 GPM6B PNLIPRP1 PRAC2 FFAR1 NOX1 APLP2 CUZD1 GJB5 SHCBP1L SOX17 REEP2 SFN IRX5 PROC TBC1D9 DLX5 GPA33 BRI3BP GRHL3 DAPK2 SERPINA10 PPP2R2B TRABD2A LMX1B TMEM140 AMBP POU2F1 ICAM1 BAALC NKX3-1 GNL3L BCAM ITIH1 SERPINB3 HOXB13 TARP KCNK15 UPK1A CACNG7 LCN12 SNCG TFAP2A CTSB SFTPB GPR27 STEAP2 TAF3 SFTA2 HHEX DLX6 KLHL14 PKD2 MUC15 XBP1 ADIRF FBXO17 RNF43 NPC2 TSHR ROS1 CNDP2 NKX2-1 EFHD1 CASR APOC2 PRLR PIAS1 CTRB2 MCU QKI ZBED2 SYT11 DAB2 TMPRSS2 NAPSA KLK2 CTRB1 KLK3 GALNT14 KRT6A SLC3A1 APOH GPR35 SLC22A2 ZBTB7A PKP1 SERPINB4 ASRGL1 F2 CENPW ASGR2 SLC35D4 VTN VIL1 ASGR1 RAI14 ZFP92 TRPS1
Column: Table_2.xlsx-genes_from_100_cvs-CV76

Genes (134): REEP2 ASGR1 KLK2 NPC2 TRPS1 NKX3-1 CTNND2 HOXB13 CDX1 IRX5 STEAP2 KLHL14 VIL1 ICAM1 PRAC2 MSX1 LPCAT1 TMPRSS2 FMN2 PRLR CTRB2 CHST4 GATA3 ASRGL1 CDX2 CDH17 ADIRF LCN12 XBP1 FOXL1 KCNK15 SLC3A1 SERPINA10 CNDP2 APOB FEZ1 SLC22A2 PLA2G2F SFTPA1 GATA6 NKX2-1 GPR35 AMBP TARP RUBCNL CTRB1 TBC1D9 MUC15 CELA2B TSHR SNCG KRT14 CCDC198 ROS1 GRHL3 WT1 ITIH1 KRT6A ARHGEF33 SERPINB4 HEPH MCU HOXD4 LRRC4B TBX5 STX18 DAPK2 GPR27 ZFP92 ZFPM1 TFAP2A VTN GPA33 DAB2 BRI3BP SLC35D4 LMX1B FBXO17 PSMC3IP SERPINB3 FFAR1 PPARG SOX17 BCAM POU2F1 SFTPB ZBED2 APOC2 SFTA2 DLX5 NAPSA GNL3L NOX1 KLK4 KRT7 UPK2 CTSB KRT5 SLC45A3 GALNT14 NFATC2 PROC RASIP1 ASGR2 PKP1 HHEX GJB5 SHCBP1L INS CASR KLK3 ARHGAP24 PNLIPRP1 SYT11 TMEM140 CCNJL ARHGAP23 F2 ZNF503 CDC42EP1 TRABD2A BNC1 KRT6B CACNG7 APLP2 LAMP3 GPM6B PPP2R2B SFN SMC1B SLC28A1 DLX6 ZBTB7A EFHD1
Column: Table_2.xlsx-genes_from_100_cvs-CV77

Genes (134): PRLR EPS8L3 SFTPB NPC2 NFATC2 INS KRT6B GATA3 CDX1 KRT5 SMC1B KLK4 SLC28A1 TAF3 FSCN2 CTRB2 GALNT14 CTRB1 IRX5 TRABD2A TARP HOXD4 ZFPM1 SLC22A2 EFHD1 SERPINB4 PNLIPRP1 SYT11 LCN12 STEAP2 CHST4 GPM6A KCNK15 CASR PRAC2 DAB2 SOX17 KLK2 STX18 NOX1 ITIH1 HEPH HHEX ROS1 LRRC4B BNC1 SLC45A3 ARHGEF33 CDX2 ASGR2 FEZ1 CDKN2A ZBTB7A GRHL3 VTN SERPINA10 FOXL1 APOB APOC2 FBXO17 ZNF503 GJB5 SHCBP1L CNDP2 GPA33 FFAR1 TMEM140 SNCG PLA2G2F NAPSA PRAME VIL1 BCAM LAMP3 POU2F1 TBX5 F2 KRT7 KRT14 NKX3-1 DLX6 GNL3L ZBED2 REEP2 CTSB SFTPA2 UPK2 SLC3A1 PPP2R2B DAPK2 BRI3BP PPARG ADIRF ZNF552 CDC42EP1 RASIP1 LPCAT1 GPM6B CTNND2 PROC AMBP CACNG7 GPR27 TBC1D9 TRPS1 HOXB13 PKP1 SFN TSHR ARHGAP23 TMPRSS2 CDH17 SFTA2 SERPINB3 ASRGL1 LMX1B GATA6 XBP1 CCDC198 ZFP92 KLK3 SFTPA1 ASGR1 ICAM1 KLHL14 SLC35D4 PKD2 WT1 DLX5 APLP2 CELA2B KRT6A GPR35 MUC15
Column: Table_2.xlsx-genes_from_100_cvs-CV78

Paper: PMC7419649 (part 3 of 4)
